Paper: PMC6113110
Source: Rummagene, which extracts columns of genes from supplementary tables. Genes are given as human symbols even where the study used another organism, and not in the table's order.

Column: v1.xml-Table_3-Genes
Genes (5): MAOA, NR3C1, MAOB, BDNF, SLC6A4
